Paper: PMC4303671
Gene lists read by software from the paper's tables and supplementary files (Rummagene). Names were converted to human gene symbols, whatever the organism studied; row order is not kept.

Column: supp_M114.624056_jbc.M114.624056-1.xls-Sheet1-Human_Gene_Symbols
Caption: Supplemental Data
Genes (523): ABCE1, ABCG1, ABLIM3, ACACB, ACKR1, ADAM12, ADAM20, ADGRB3, ADH7, AFG3L2, AHCY, AHCYL1, AK3, AKAP10, AKAP13, AKAP5, ALDOA, ALG12, AMIGO2, AMPH, AMZ1, ANGPT1, APOD, ARAP2, ARG2, ARHGEF28, ARMC10, ARNT2, ARSL, ASCL1, ATOX1, ATR, ATRNL1, AURKA, B3GNT2, BBS9, BCL2L12, BCL2L13, BCL9, BIRC3, BIRC6, BLM, BLNK, BMP4, BNC2, BNIP3L, BRD1, BRIX1, BTAF1, BTLA, C1QTNF3, CABLES1, CABP2, CAMK2B, CAPN13, CASR, CBR3, CCNG2, CCT7, CD38, CDC42BPA, CDC45, CDH11, CDH13, CDH17, CDH20, CDKN1B, CEP250, CHI3L1, CHMP4A, CKS1B, CLCNKB, CLDN11, CLDN4, CLN8, CMA1, CMKLR2, CNOT2, CNTNAP2, COG3, COL26A1, COL4A6, COQ6, CORIN, CREBZF, CREG1, CRNKL1, CS, CSF1R, CSNK2A1, CUL2, CXCL14, CXCL3, CYFIP2, CYTH4, DBR1, DCLK3, DDB1, DDC, DDHD2, DEFB1, DEFB104A, DEFB118, DHCR24, DHX15, DLGAP2, DPYD, DPYSL2, DRAM1, DSTN, DTL, DUSP22, DVL2, DYRK2, ECE2, EFNA4, EFNB2, EIF2S1, EIF2S2, ENPP3, EP400, EPHA1, EPS8L1, ERN1, ESR2, EXOC6B, EXOSC9, EXT1, F11, FANCD2, FANCI, FAP, FAS, FBXL7, FBXO11, FBXO15, FBXO40, FCGR3A, FEM1C, FGF23, FKBP15, FKBP7, FMN1, FN3K, FOS, FPGT, FRK, FSCN2, FUBP1, FUBP3, FUT9, GABARAPL2, GABRB3, GABRG1, GABRR1, GAL3ST3, GALK2, GALR1, GBE1, GGPS1, GJA5, GLS2, GNAI1, GNG12, GNGT1, GNPDA2, GOLGA4, GOT1, GPR101, GPR153, GPR183, GRIN2C, GSDMC, GSTT1, GUCY1B1, H2AX, HADHA, HCN4, HDAC9, HEBP1, HEMK2, HGSNAT, HHEX, HMGCS2, HOOK1, HPS1, HS3ST5, HSPA14, HSPA1A, IAH1, ID1, IFIH1, IFNW1, IFT81, IGFBP6, IKZF5, IL12RB1, IL19, IL3, IL3RA, ILF3, INTS3, INTS8, IRAK1, IRAK2, ITGA3, ITGA7, ITIH5, JAK1, KANK1, KCNJ6, KCNK2, KCNT2, KCTD19, KDM4C, KEL, KIF13A, KIF20A, KIF20B, KIF2B, KIF3A, KIF3C, KIFC1, KIFC3, KLF16, KLRB1, KMT5B, KRT20, KYAT1, LAMTOR3, LANCL1, LDOC1, LEFTY2, LGALS1, LGMN, LHX3, LMLN, LPAR3, LSM2, LTBP1, MAFF, MAOA, MAP3K19, MARVELD2, MASTL, MAT2B, MC2R, MCC, MCFD2, MCM6, MED12, MED23, MEGF9, METTL5, MFGE8, MMP10, MMP19, MMP27, MOGS, MRPS22, MRPS30, MS4A4A, MTA2, MTERF2, MTHFD2, MTMR1, MTPN, MYB, MYL1, MYO1E, MYO9A, MYT1, NAA35, NAE1, NANP, NAP1L1, NDST3, NECAB3, NEDD4L, NEGR1, NELL2, NEUROD1, NEXN, NKIRAS1, NLRP3, NMB, NMI, NPPC, NR1I3, NR2C2, NR5A1, NRCAM, NRP2, NSD2, NSMCE1, NUDT4, NUP37, NUPR1, NXPH3, OCLN, OR1B1, OR1C1, OR2D2, OR2T34, OR52K2, OR52M1, OR52R1, OR8J3, OSBP, OTUD7B, OXGR1, PADI1, PAN2, PCGF2, PDCD11, PDCD5, PEX12, PFKFB2, PI3, PIGX, PILRB, PINK1, PIPOX, PITPNM3, PITX3, PKIB, PLA2G12B, PLA2R1, PLCB2, PLEKHB1, PLP2, PMM1, PNN, PNRC1, POLD1, POLR2H, POP7, POPDC3, POU2F2, PPA1, PPARG, PPM1B, PPM1E, PPP1R15B, PPP1R16B, PPP1R2C, PPP1R3A, PPP2R2C, PRC1, PRDM5, PREB, PRKAA1, PRKAA2, PRKAG1, PRPH2, PRSS8, PSG4, PTCH1, PTPN1, PTPRU, PTTG1, PUM2, PUS7L, PYGO2, QKI, QTRT2, RAB11FIP5, RAB23, RAB31, RAB3IP, RAD23B, RAP2C, RARG, RASA2, RASGRP3, RASSF1, RASSF4, RBBP4, RBM17, RBM39, RELN, RFC4, RFXANK, RGMB, RGS20, RHOB, RICTOR, RIDA, RIMS4, RIOK3, RNF103, RNF130, RNF138, RNF144A, RNF17, ROCK2, RPA1, RPL7A, RPL7L1, RPS14, RPS3A, S100A1, S100A12, SAP130, SBNO2, SCAP, SCD5, SCN11A, SCN4A, SEMA3A, SEMA3F, SETX, SF3B2, SFN, SFSWAP, SGCA, SGMS2, SIAH2, SIGLEC6, SIX1, SLC10A7, SLC11A2, SLC1A1, SLC25A18, SLC29A1, SLC29A3, SLC35F3, SLC38A8, SLC4A10, SLC5A3, SLC7A7, SLIT3, SMURF1, SNRNP200, SOCS3, SP140, SPATA2, SPP1, SPRED3, SRBD1, SRRM1, ST3GAL3, ST6GAL1, STAT2, STIL, STK33, STMN1, STMN2, SUCLG1, SULT1A2, SULT2A1, TADA1, TAF6L, TAF9B, TANK, TAS1R2, TBC1D15, TBCC, TBPL1, TCEAL3, TDG, TENT4A, TFAP2A, THADA, THOC1, THOC2, TIAM2, TLR3, TMED9, TMEM50B, TNFRSF1A, TOM1L1, TOMM22, TPO, TREX1, TRIM54, TRIO, TRPM6, TRPS1, TSC22D2, TSPYL6, TTC9C, TTLL11, TTN, TUBGCP5, TXNDC8, TYRO3, TYW3, UBE2C, UBE2O, UBE2T, UBE3C, UBP1, UBXN4, UCN3, UGT3A1, UGT8, UPF2, VAMP5, VCL, VEGFD, WDHD1, WFDC1, WFDC2, WNT2, WWOX, XCR1, XPA, ZBTB7A, ZEB1, ZIC1, ZNF155, ZNF20, ZNF280C, ZNF286A, ZNF395, ZNF460, ZNF467, ZNF512B, ZNF613, ZNF646, ZNF778, ZNFX1
